Paper: PMC4580625 (part 20 of 22)
Source: Rummagene, which extracts columns of genes from supplementary tables. Genes are given as human symbols even where the study used another organism, and not in the table's order.

Column: pone.0138726.s006.xlsx-random_modules-rand_367
Genes (61): PSMB9 IFNL3 TIMP4 DNAH8 LARGE2 ACP3 FAAP20 AP3D1 PACRGL ARPP21 SLC44A4 DNAH17 ANG PFKFB3 DEFB130A KRTAP5-10 HES4 GAGE2B ZNHIT6 OR7D2 SLC25A31 ECHDC2 GRAMD2B DYNC2I2 CIB4 OAS1 ISX SMARCA5 PRAMEF17 MKI67 TECRL CD247 TRO TSKU FGFR1OP2 LPCAT2 FAM47E ZFP1 FGF19 PATE1 LOC102724197 TRIM15 SRSF4 THAP6 CCL3L3 RANGAP1 FKBP10 FOXR1 CDK11A KHDC1 TNFSF15 JMJD7 GPHA2 SLC37A2 CAV1 PANX2 IGBP1 STMN3 PROM2 ERICH1 OARD1

Column: pone.0138726.s006.xlsx-random_modules-rand_368
Genes (56): USP2 SFMBT2 CCDC18 OBP2B TDRKH PLCB3 PERP NUP210L FAM111B DCUN1D1 AMDHD2 SYN3 SNX2 SVEP1 PON3 CDH15 MOAP1 EDARADD CEP43 CHD2 SYNE1 MB TMPRSS13 OCSTAMP OR1E2 ZNF829 OR52A5 ATP6V0E1 CCDC124 RSPH9 SLC25A5 TMEM101 ZNF629 PIN1 LILRB1 MMP3 SLC17A6 RPL3L PSMC5 HMBS TMEM161B UPK1A CMAS CAPZA1 TJP2 DHX8 CD3G NEGR1 XRCC5 SOSTDC1 UBE2H OR4K14 RLIG1 AHCYL1 PHB2 MAFF

Column: pone.0138726.s006.xlsx-random_modules-rand_369
Genes (66): SLC6A20 SFXN3 HCAR3 HLA-E OSTF1 ADIPOR1 POPDC1 LRRC27 PANK1 AASDHPPT KTI12 SLC25A46 GPD1 RPL39 ERO1B OR12D1 GATC NUP62 CFAP20DC UPF3A ARHGEF11 SOCS1 USP13 LACRT NDUFB11 FBXL5 KRT39 PTK2 EDDM3B NOMO3 METTL8 HADHB ARL14 PHC1 CCDC57 TIGD1 LYPLAL1 RAB38 TLR7 LRRIQ1 ZFP57 UBXN10 AIFM3 SESN2 LEP DRAXIN EIF1AX PHEX PLPP1 FAM193A LY6G5B LAT SHD TEX2 ACP5 HAPLN3 RNF151 ZNF133 OR2J2 OR9G9 HNRNPA2B1 RASIP1 RRP1 METAP1 RBM42 CSTPP1

Column: pone.0138726.s006.xlsx-random_modules-rand_370
Genes (70): PLEKHD1 LDHC C10orf90 ATOH1 YJU2B PPEF1 TRIM40 RING1 HNRNPA1L2 HGF NOL12 DNER ZNF2 MATN4 GRHL1 LCTL MAPK6 TESK2 KCNG4 KRCC1 NDUFA10 LMBRD1 RAB1A APOL6 ABHD16A CIC TFEB TRPC4AP SLC38A1 ODAD4 BAD CSRP2 CSNK2B TMEM65 OR4D5 TNFRSF18 CELA3A TCP10L SARM1 UGT1A8 SPRR4 STXBP1 RAB12 GFI1 CENATAC PROK1 MTCP1 SFTPD CLEC9A P3H4 CCL4L1 PPP1R1C PTPRD SLC2A6 WFIKKN1 PAGE2 CCDC106 RPS5 VMAC SRY BCL2L10 METTL13 ARL17A DEFB105A ARMC12 GPALPP1 TUFT1 SETD1B TBC1D8 ST6GALNAC6

Column: pone.0138726.s006.xlsx-random_modules-rand_371
Genes (76): ADAMTS4 DDX31 FOXL1 SLC5A12 AP2B1 NOC2L GLUD2 PAFAH1B2 OR4C15 MLLT10 BPIFC LYPD8 ARHGAP18 PGAM4 FBN1 ICAM4 NUDCD3 ZBTB7B ZNF275 TNFSF13 RXRA SOX6 MT-ND2 ZNF268 TSBP1 ZFY RFPL2 UBD ATP5PO OR10G6 ERCC5 DYNC2I2 ENTPD6 NFU1 EPCIP USP53 ANGPTL5 APLP2 COX6B2 EFNA1 UNC13A SOD2 PAQR4 GAB3 MAGEA3 ZNF609 RAB5B TEX36 SIX3 MYCBP2 GSTT2B AP1G1 DBP GMDS IL4I1 ZC3HAV1L DYRK1B VAMP4 SALL2 NUMA1 KCNQ5 WDR49 POLR1H ITGB1BP1 KNTC1 LRRC59 MIS18BP1 EIF3G SUB1 TRPM8 WDR47 SLC38A8 CCNE2 DDX39B MMP20 TTC19

Column: pone.0138726.s006.xlsx-random_modules-rand_372
Genes (67): NIN C18orf63 VEZF1 RPL41 TREM1 IL1RAP MPND MSRA KCNH7 TECRL CCDC63 ROBO1 DUSP9 DYNLT3 SFMBT2 ARHGEF33 PROKR1 RAP1GAP SLC39A12 ZNF773 DENND2D EPYC ZNF672 IRF2BP2 USP9X VDAC3 NACA RPS6KC1 VWC2L COL15A1 POP1 CSGALNACT1 PLOD2 CXCL12 SETD5 MOG PGAM2 CEP162 ZMYM5 NUP58 ADK GNAS ZNF236 KLHL36 AJUBA WNT10A RXRB GATA4 TMEM45B PEX5L TAAR8 INTS13 HLA-DPA1 ELOVL6 FAM114A1 PILRA SRGAP2B CTBS CXCL3 ATAT1 OR5I1 LRRC18 IL17D CT47A4 SULT1B1 LBR ACTA1

Column: pone.0138726.s006.xlsx-random_modules-rand_373
Genes (69): ITFG2 ZNF217 KCNJ15 KRTAP23-1 FLT3 TRIM15 WDR35 MAGIX LMNTD2 TRAPPC6B LIN28A TACC2 ZNF600 NDUFA11 ITGB4 ATRN XAGE1B HMGB1 IDI2 PCDH9 MCTS1 MFN2 EEF2KMT CNOT1 PCDH17 KCNH3 POFUT1 URI1 FBXL13 NCOR1 CDC37 SPDL1 MCEMP1 TSPAN5 HBG1 STK4 FBP2 FTMT SETX RASSF4 PALM2AKAP2 LIPT2 ZNF416 SPOCK2 PNLIPRP3 PRR18 ABCB5 SYN2 FAM120C WT1 ITGA10 RANBP9 SSBP4 CDKL2 LSM2 OR11A1 DUSP9 FAM131C ZNF629 IGLL1 PNMT CPPED1 WDR6 ZNF627 AKAP1 MUCL3 ZNF160 SPAG6 L3MBTL2

Column: pone.0138726.s006.xlsx-random_modules-rand_374
Genes (70): HOXD11 WHR1 SNUPN MPZ TOX2 PRDM13 ULK3 GPR107 M6PR OAS2 NUP210L SLC25A26 ZNF438 HP1BP3 RASGRP4 LARP4 POMP SLCO2A1 HLA-DQB3 TUBB ZNF717 SEMG1 PSPN TARM1 PDIK1L IAH1 DCAF1 DPPA4 CENPP MSL2 NYX SCUBE1 UTP11 CHEK1 CST5 HLA-DRB4 KRIT1 NPC1L1 CXorf49B SLC6A2 VAMP5 TECRL ING1 NPHP3 KDM4A MAK16 ZNF787 RAB3GAP2 KCNAB2 BIRC2 USP17L7 RPA3 CMSS1 S100A1 CHST10 CPXCR1 SLC25A3 MNDA MYBPC1 LIMK2 H3C3 FAT3 SIRT3 FGF8 DEUP1 GAL3ST1 TRPM8 C18orf21 C10orf62 DDX54

Column: pone.0138726.s006.xlsx-random_modules-rand_375
Genes (68): NT5M KIAA1143 SUN2 ZNF16 PRPF31 PLXNB1 KRTAP7-1 ABRAXAS1 CCNT2 H2AX TSEN34 ATXN1L ABCB10 NKAPL BRPF1 PEX13 CRIP3 CHRNA5 FRG2 SEC24B SAPCD1 GTF2H4 RRP8 HBE1 NFKBIL1 MYO1A ASPN ACOT12 GNB2 KAT8 COPS4 LRRC43 CRIPTO MACROD1 TRIM68 H1-4 GRAMD1C CCDC91 HOXA1 OR10V1 WDR5B MYH1 TAF2 METTL2B MTMR3 TTLL6 MSRB2 ODAD4 ANKRD11 TFPT RRAGC HNRNPC PDZK1IP1 LSMEM2 TMEM267 KRT80 DIRAS3 GTSF1L GCNT4 PCDHA9 GSTT2 C16orf82 TMEM68 ZNF185 ABHD14A-ACY1 CTNNBL1 NEDD4 HSBP1

Column: pone.0138726.s006.xlsx-random_modules-rand_376
Genes (61): RNF141 HLA-F USP21 C11orf52 PRR15L OR2Z1 CNPY1 TUBGCP2 CAPZA1 NUDT8 ZNF479 DDX6 FARP1 CEP162 CNR1 CYP51A1 SLC25A45 PRXL2A MUC7 TBC1D7 PDGFD TTC27 PCDHB13 ZCCHC4 STBD1 RCOR3 ZPLD1 CFAP161 NUFIP2 FAM3D USP20 LILRA4 PIGX EIF1AY TLCD5 POLR1H HLA-DQA1 SERINC1 PITPNM3 SMTNL2 POTEI ANGPTL7 COX6A1 CATSPER1 ODAD4 HAPLN3 TRIM59 TBC1D5 RGS19 TMEM97 STAR SHQ1 DBP SLC11A1 AKR1C4 IFNG MAB21L1 CDKN2AIP HSPA1B OR2J3 SEC62

Column: pone.0138726.s006.xlsx-random_modules-rand_377
Genes (68): RPRD2 SIGLEC1 KRT6C FLOT1 MFAP3 C6orf47 COQ5 RNF145 MGST2 SEC61G IL20 UPK3B CDC45 GSPT1 OR2C1 SLC25A34 SNRPA B4GALNT4 UBE2G1 TSEN34 RBM42 FFAR2 HSD17B7 VPS37A ARHGAP27 EXT2 JMJD1C OR6C4 TTC34 GALNT1 CRYBA1 LHFPL1 NR2C2 OR56A3 C9orf50 SLC5A10 EFHD1 SACK1H FBXO11 CEBPE ASAP3 SLC6A4 OR10K2 PTCD3 UQCC4 CCL26 MLC1 SSPN AFTPH TCTN1 LENG8 REM1 MOB2 COQ7 CCN2 HNRNPH1 HLA-F ZNF576 GNAO1 LCMT1 ZNF444 ATP8B1 STOML1 SIX4 IRAK4 BRD2 SNIP1 PROX2

Column: pone.0138726.s006.xlsx-random_modules-rand_378
Genes (65): MTX3 GPR148 CHRD DRG2 ZNG1E TSEN34 ARL2 TMEM181 B4GALT7 GNG4 TERT KCNAB3 TMEM52B UBN1 NDUFC2-KCTD14 C1orf159 RPP21 LENG1 STAP2 IRAG1 CORT BLMH ZNF280C SMS DUOXA2 PLEKHA2 MOB1B TAS2R8 PAXX FAHD2B ZNF23 YAE1 EFNA3 ZFX IRGQ FGFRL1 MAFF SPACA9 PRAMEF6 ZSWIM7 LINS1 XPO5 HNRNPCL1 LEMD1 FLG OR4Q3 ZSWIM4 EYA4 CCDC191 RARB CDSN RAB5B FILIP1 ZNF836 AMH PLA2G1B BAIAP2 UBAC2 PUF60 RAB40AL TET2 RNF181 TTLL3 SERPINB3 TNXB

Column: pone.0138726.s006.xlsx-random_modules-rand_379
Genes (57): RAB28 CFAP299 TUBB4A CDK17 TRIM39 DNAAF19 TDP2 ATF4 DNAAF8 ANKRD18A OR2T3 LRRC9 AKR1B15 STX1B ODF4 CHD4 CALM1 UGT2A3 UNC5B SLC9A1 BLTP1 CCDC63 OR10C1 VN1R3 NPY1R GSK3A RBFA GALR2 TMEM9B GABRB2 ATP9B TRPC7 ADAM28 VCY TMEM115 CWC15 SRP19 PCNA LOXL1 RABGEF1 ZC3HAV1 ACTL6B GABRD GP1BB OR5M8 SGF29 VN1R5 AGPAT1 REEP2 ZNF483 SLC16A14 CRACDL ATF6B PIWIL3 THADA KCNT1 LY6G6C

Column: pone.0138726.s006.xlsx-random_modules-rand_380
Genes (80): ASCC2 SUGT1 FTSJ3 SGSM2 OR12D1 CBX4 ZNF483 RASSF6 NRP2 RRS1 EPS8L2 KIAA1328 RAD50 PSG1 UBD PDXDC1 HSFY2 SLC44A4 HSPA1A RAB33B HLA-DQB3 KLK1 CSAD DNAAF3 PNISR BHLHA9 LRRC31 OR52W1 MAZ VPS9D1 DPP9 HAL KRT82 CAMK4 KDM2A GAR1 SLC28A3 PIGH ERCC8 OR1J2 TUBB3 CRYAB RAB34 NUP37 ZNF705G CIDEB DCSTAMP ABRAXAS1 ERBB4 ZBTB7C LZTFL1 BTNL8 HLA-DMB LRP1 TMEM87B ZNF138 CDC14B KCNK1 FMO4 ZDHHC6 UBE2C CHRM4 BPNT1 B4GALNT2 RPS21 C6orf89 ZBTB37 ZNF705B SPPL2B LINGO2 SMIM45 PCDH10 OR8B8 OTUD7B PLXNA1 CDK18 PTPRG MCIDAS P2RY12 KRTAP19-4

Column: pone.0138726.s006.xlsx-random_modules-rand_381
Genes (63): ILF3 CT45A2 GALNT2 SSTR2 SEC22A SRC RLIM OR8S1 OR5V1 SPATC1L OTUB2 MRS2 TAS2R30 SYNGAP1 FASN AIRIM DERL2 CCL4L1 STARD6 DYRK3 BRPF1 FANCB SPTLC1 HPS5 CBL SIDT2 ACOX1 PHC3 INPP5K GPR85 ABCG4 LHFPL3 UBXN8 PRKCD RTL8A YIPF1 ACCS CNOT3 PHF21A ABO L3MBTL4 ACO1 UGT3A1 CYP11B1 FAM177A1 MACROD2 ANKRD27 FAM180A SOFU1 ZXDC PELI2 PCP4 HCST FRMPD3 IPCEF1 PLPP7 STPG1 DNAAF4 PSORS1C1 OTX2 LRRC8E C4A RLF

Column: pone.0138726.s006.xlsx-random_modules-rand_382
Genes (74): TCIRG1 BAGE4 UTP11 FSIP2 FTSJ1 SOCS1 RBM7 CACFD1 RPS6KB2 STRADA GPR45 RPL27A ABTB2 GPR21 NR2C2AP SCX GZMB DSPP CILK1 CDSN EXOSC2 FLOT1 ZNF367 ZNF334 PLGLB2 PCDH18 ABCB9 SHISA4 EFS ACOT11 RAB40AL PCNP TSLIG2 RASA3 LETM2 DEFB123 DRC3 SPEM1 ZDHHC3 THAP2 WDR74 TNRC6B ITGAL SLC39A7 FAM20B LIPT1 L3MBTL2 PNP SNRPA1 AGPAT3 HLA-A HNF1B ARHGEF19 OVCH1 S100A13 TSHZ2 C2orf66 GTSF1 ABCC10 CHRND TCEAL5 CDR2 MSTO1 ANKRD22 RHOC ABHD12 GRAPL CDC42EP5 POTEJ GALNT17 SLC28A3 TRAPPC3L PGS1 CFHR5

Column: pone.0138726.s006.xlsx-random_modules-rand_383
Genes (65): NCAN PRXL2A SSX4 ZNF236 TLR10 NHERF1 ARSJ BPIFA3 AMN1 TBX3 TRIR KDF1 RAB25 CYP21A2 ZNF729 DUSP21 SP1 REPS2 MAGOH SLC5A3 ITGB1BP1 CHSY3 SLFN11 RORB ATAD3A SLC2A1 IL17RB KHDC1L LIN9 SPATA3 PRR5-ARHGAP8 FAM90A10 MICOS13 PRKAG3 FAM221B EIF4E RHBDL1 KIR2DL3 GRAMD1A ASH2L SEC63 LHCGR PAX8 ADPRS TTLL1 DYNC1I2 TFCP2 ARF3 EIF2AK4 PIAS3 MPIG6B PCDHGA12 EIF1 RAP1A SH2B1 CGB7 TEKT2 ZNF425 BSND MIDN KLB SLAMF6 HORMAD1 CYP3A7 KLF2

Column: pone.0138726.s006.xlsx-random_modules-rand_384
Genes (69): PLD4 KIAA0825 FAM178B GALNT9 POMGNT1 TUBA1A CIB2 SLC35F5 CCL3L3 DPY30 TRPM3 CA1 XAF1 HBA1 ADCY10 CDK7 GUCY2C HIKESHI IGF2BP2 FUT9 SSBP3 MCF2L MYO10 MIDN TRAPPC4 KIAA1328 MIF MAGED4B OR6V1 HYAL1 SCARF1 C7 C17orf67 EGFL7 NPAS3 FAM174B SHISA6 MYO1G HNRNPAB PXDN TASP1 ARHGEF37 RNMT NOSTRIN FBXO45 RAPGEFL1 RFTN1 DHODH ATP10D DNAJB4 PUS7L GP6 ZFAND2B HLCS DOCK3 TUT4 DYNLT2B TMEM17 ZNF219 KIAA1671 LGALS3 RBM23 PPM1A SLC26A9 CFHR2 FAM32A RABL2B ZNF716 ISG15

Column: pone.0138726.s006.xlsx-random_modules-rand_385
Genes (61): DVL1 FGF23 FOXQ1 CTLA4 TAS2R7 SIGMAR1 CDHR1 C9 SPOP GRSF1 FBXL16 EAF2 NUP88 MRPL51 PRR23C TBC1D20 TPX2 TMA7 MAN1A2 ARL2BP CPOX IL1R2 SYCN FOXO3 CERT1 COL11A2 SAMSN1 KRTAP12-4 FKBPL CWC15 SLC38A10 OR2A1 FADS2 NAA20 ETHE1 TMEM273 TRDN GP6 KDM6A UNC5C PPP1R18 PRORP LMTK1 GCM2 PKD2L2 AKT2 CDH7 TNFSF12-TNFSF13 ECHS1 TMTC3 NBPF12 PLEKHG4 SCLT1 ZNF790 EVI5 CCDC149 FRMD4B RPS6KA2 H3C12 CDHR4 SCARA5

Column: pone.0138726.s006.xlsx-random_modules-rand_386
Genes (62): LRRC52 TRIM22 AP4B1 CYTH2 RIMS4 SLC16A6 GPER1 PPP1R13L CCNY SERPINA4 ABCC1 POLD4 SERPINC1 RAP2A OR52E6 NKX6-3 KRT16 CRIP2 FLT3LG ZNF761 WNT2B IBTK CDK5RAP2 CD19 AIDA NRIP1 MRPL51 NARF CACNG3 C20orf144 CAST URB2 FGR PLEC KIAA0586 OMD GPATCH2 SLC6A7 MTMR11 NR2F6 MOG BCCIP PACRG KRT1 DNAJC30 SSTR1 ALAS1 DDX51 LSM2 IMMP1L SMARCA4 DUSP4 TIMD4 COPS3 BCAP29 S1PR5 ATP10B MRPL17 LRRC66 TRMT61B OR5D13 SEZ6L

Column: pone.0138726.s006.xlsx-random_modules-rand_387
Genes (72): ANKRD61 WDR73 KCNH8 NAT9 RRM2 MUCL3 EEF2 ACTN2 MYBPC3 COL10A1 VMA22 UBE2W SERPINF2 MORC2 CTPS1 CHODL TTC14 NCKAP1L TPBG SHMT1 ZRANB3 SPAG9 SOX6 ZNF879 EIF3H DHX8 HFE CASC3 OR2T1 VPS39 LRRC4C SLC37A4 GCHFR HRNR PRR21 DNASE2 BAHCC1 MFSD1 LMOD2 PEX11A ZNF2 POU2AF1 ZNF787 GZF1 PCGF3 SSTR4 NOC3L HTR3D TXNL1 OR9G1 CCT6B TAS2R31 OR1J4 PTGES BRMS1 TMEM154 NOMO1 PRDM2 TYSND1 FADS3 TBC1D31 CCNDBP1 LMBR1 SELENON AEBP2 KRTAP4-12 MYO15B RFTN1 SYCE1 RANBP3L PEX5L GPANK1

Column: pone.0138726.s006.xlsx-random_modules-rand_388
Genes (66): MVB12A NCOA4 ZUP1 SPTBN4 OR7G3 SF3B5 CFAP210 OR4C16 ERP27 ACTRT1 SPATA25 SIK1 ZDHHC2 SPATA31F3 NLRP2 EAPP CELF6 LDHB OR14J1 DNM1L COX8C ZC3H6 HLA-F PLEKHM3 A1BG CASQ2 TMEM254 RAD54L2 XKR7 GJA5 ABHD16A ZMYND12 CDKL4 CASD1 PSMB11 CASKIN1 PLGLB2 EEF1A1 SLC2A6 UBP1 NR5A1 MOV10L1 PIWIL2 ZNF490 CLVS2 SDS LCE2B PTPN6 IST1 ZNF512B ANKS1B NMU FAM186A POC1B ZNF682 ZNF844 PCARE GIMD1 TTLL5 SYNGR4 SLC6A19 KDM4E ZBBX CPLANE2 NPC1L1 PGBD3

Column: pone.0138726.s006.xlsx-random_modules-rand_389
Genes (66): RASGRF2 ANO9 HOXB13 MAP2K7 NAT8 TMPRSS11D TEX28 ALDH3B1 GZMK ARNT2 ZFP3 KANSL2 LRRC19 KPTN TRAPPC2L BCAS2 TSEN34 GPRC5D MYO1B CNOT12 TMEM44 RNF128 TDRD6 ARMH4 FAM90A8 RXRG SLC39A5 TERB2 PHKA2 OXSM SCNN1B HYDIN RUMY2 PRKCQ ABHD3 OSCAR LRATD1 FADS6 CTSO HOXC8 TMEM233 BCAS3 LY6G5B ACTR6 KCTD21 KCNJ1 PGM1 ANXA8 UCK2 TULP2 GLB1L2 MB MAGEC3 NCAM1 MINDY4 CCDC191 XYLT2 TKTL1 PLCB2 SNX8 ORC6 METTL2B TECTB DAXX STK38 FBP1

Column: pone.0138726.s006.xlsx-random_modules-rand_390
Genes (64): SRPX2 CABP2 TFPT TAS2R60 TXNRD3 GSTT1 TCEAL1 GPANK1 MINDY3 KIF4A TUT7 PPFIA3 ST6GALNAC2 LTK NELFCD MRPL9 ZSCAN20 OPHN1 ZNF324B ANKFY1 MCCD1 JAGN1 AMMECR1 OGFRL1 RTL3 CCDC81 PCSK2 MYO1B PIGR GNRH1 CACNA1G RABL2B CLDN2 HACD1 CHD9 SLC18A2 C17orf78 RNF122 SPPL2A EMILIN1 ALKAL1 TUSC2 CLDND2 SLC1A1 ME3 ST6GALNAC3 WHR1 IL9 PHETA1 RBM43 MYF5 RHD DNAJB1 FN1 DNAI3 RNF5 USP21 RPL37 TRPC4AP TCEAL4 STRAP OPN5 EPM2AIP1 SCAMP1

Column: pone.0138726.s006.xlsx-random_modules-rand_391
Genes (60): NRM DST FAM91A1 CHRAC1 PRKG1 MUCL3 STXBP5 SIGLEC14 FAS MOS MRPL23 MRPS26 BSN PCDHGA11 AP5M1 PDXDC1 MPDU1 PROSER3 H2BC3 KLK5 PDE8A TCL1A LAT2 TENT5D CILK1 DYTN LILRA6 LIG4 DEPDC4 PDE9A ATP13A1 ZBTB18 ACAD11 DDRGK1 CDC40 FOXL2 CDH24 GTPBP8 C6orf15 LHX1 GBX2 PAOX XPO4 FRRS1 AP2S1 OR1M1 NPM2 AKAP5 DLG2 CUX1 APPL2 SIRT3 PIK3C2A SPRR1B GALNTL6 INPP4A RASGRP1 USP39 CASTOR1 SLC17A8

Column: pone.0138726.s006.xlsx-random_modules-rand_392
Genes (61): ALDH6A1 METTL25 FLOT1 ENOSF1 TCF24 SUPT16H GPR39 POLR1H OR52E1 P2RY8 MESP2 DUOXA2 GSDMD PRH2 ULBP2 UTP11 DMRTC2 EDEM3 MSMB PRPF38B WDR81 OR2T35 OR4E2 ACTRT1 CLNK PHKA1 SP140 VSTM2B SLC5A7 C9orf57 ATXN7 PABPC5 PNMA3 ZNF416 PPP1CA ZNF26 S100PBP OR10H5 SLC35B3 WDR55 SEMA3B GARIN3 SLC17A5 SLC34A2 CT45A1 DCLRE1C TDP2 UQCRB GP1BA TMEM218 IL10RB ANKRD34C LST1 OR8B3 TAF8 P2RX6 NUDT4B CNOT3 GPATCH1 ANKRD36C CCDC18

Column: pone.0138726.s006.xlsx-random_modules-rand_393
Genes (66): CENPE KIAA1210 CGB1 OR1B1 TAP1 HMBS CFHR3 OR2H1 OR12D3 FAM24B C22orf31 MYO1F ADGRA1 NOSTRIN RRP1B SLC39A7 GLRX2 LEMD2 MSI2 PSMA3 MTMR11 ZFYVE9 EXD2 MRPL38 GKAP1 VARS1 KSR1 NR1D1 KCNAB2 MED11 LACTB KAT6A GATA4 SUCLG2 EBLN2 PROKR2 ASB5 NCK1 BUB3 CDK5R1 NPFFR2 MMP11 TAS2R30 SCRN3 ACTA1 ADORA2A OR12D1 ENTREP1 ADAD1 MAPKBP1 FECH SLC9B1 KCNRG SLC71A2 CETP FLT1 PITPNM1 RIMBP3C PGBD2 RPS15A SAMD13 SIAH1 HOATZ COL8A2 MED28 ESYT2

Column: pone.0138726.s006.xlsx-random_modules-rand_394
Genes (69): OR5A2 GYG2 CALCRL SPATA13 MGAT2 RASGRP3 ZBTB6 ABCA4 IFT22 TRIM62 METTL2B IGLON5 LRAT SPRTN ZNF684 SNCA ZNF836 SUCNR1 NTRK2 SERPINC1 SOCS3 PMEPA1 SPEF2 PPP1R9B YJEFN3 RILPL2 TXLNG ADRA1D UBR1 WARS1 LIN9 ZNF710 RPS6KL1 COQ10B UCK2 TTC23 PTRHD1 TMEM184A ITGB1BP2 SLCO1B3 MOAP1 G3BP1 C1orf105 LCE1C KRTAP19-7 MAP1LC3B2 ZFP57 OGDHL INSL6 FGF6 EIF4B AKT1S1 AHRR PAIP2B SESN1 ASMTL NBPF9 KLRB1 INTS3 UNG WNK2 CASP3 EIF4ENIF1 RSPH10B SDAD1 ZDHHC14 SIDT1 LIG4 GRK3

Column: pone.0138726.s006.xlsx-random_modules-rand_395
Genes (73): TNFRSF6B ZNF277 CCDC62 ATP5MK MEFV ESCO2 FADS3 YEATS2 MYF6 RASGRF2 LIG3 RNF220 PEX11B C4BPB NDUFS4 CAMKV PDCD5 GGT7 AP5S1 YPEL2 NSMF COL9A1 MROH2A HCCS LZIC THBS1 LMAN2L NUP54 RPP21 SMIM26 FGL2 EXOSC8 LOXL4 CLPTM1L ALYREF CSNK1G2 PIGH ERVK3-1 DPP7 CLEC16A LIPA ZNRF3 TEX26 C12orf43 CHURC1 FOXF1 ANKRD36C DUS4L STAM TMEFF2 DUSP5 ABITRAM IFNA8 RGS12 SMC6 ANKUB1 VSIG1 GLYATL3 SMAD2 LY6G6D ECM2 GLT8D1 MOCS1 SYNM ZNF182 ARPIN-AP3S2 PTGR2 PDCD6IP CDH3 CIMIP2B RAX2 OR4C11 MIS12

Column: pone.0138726.s006.xlsx-random_modules-rand_396
Genes (66): ZNF697 TERT CDH22 SLC10A4 TAS2R13 ORAI3 TEP1 AP1M1 CSHL1 NUDT17 IL4R AKR1C8 LYSMD2 CCDC141 SURF1 ODR4 KRTAP5-3 DEDD2 PMP22 AOPEP CD37 C19orf73 FAT4 NUMB DCAF6 AK3 DUSP12 OR11H4 TOMM20L LGALS9C CRY1 SH3BP5L TAMM41 HLA-G TCTN2 PAQR9 CMC2 BTBD7 ITGA6 HAND2 UGT8 THTPA RFX8 CSTF3 PDLIM3 PNPLA3 KRT12 DNAI1 KCNRG TLR4 CDCA2 PPP2R2B UQCRQ TSPY4 FCHSD1 EIF4E3 ARG1 ZNF622 NBPF10 DYM SMIM8 SUMO4 FAM114A1 SPRR2A RPL21 SOCS2

Column: pone.0138726.s006.xlsx-random_modules-rand_397
Genes (69): MC5R KCTD5 CT83 TAGLN2 CNPPD1 KCNK6 VDAC3 RPL13A TEAD4 C6orf136 GLDC GRM6 PCF11 TTLL11 NRBF2 PXDN GJA9 WDR46 CD3E NUMA1 KRTAP7-1 HACD4 AGAP9 SIK3 EXD2 PDCL3 AUP1 FAM180A MRPL34 RTP2 DNMBP PDILT FITM1 ZNF704 METTL25 SOD1 ZNF620 CXCL2 SASH1 DRAXIN DAZ4 ZNF736 C10orf105 NRDE2 AFG3L2 TAS2R19 FEZF1 GPR161 BBS7 ARFGEF3 HLA-B TRIM67 ADAMTS15 PDS5B KIF4A RDH13 MSI1 MOSMO PLSCR2 DIS3 PCDH19 BTN1A1 SH2B2 TNFSF14 IKBIP MTHFD2L ADAM33 USP13 KIR3DL2

Column: pone.0138726.s006.xlsx-random_modules-rand_398
Genes (65): TTYH1 BDKRB1 CFAP43 STIP1 TAC1 EPS8L3 HLA-DRB1 HEYL ZNF488 OR2T8 SLC1A5 IRX2 SLC27A4 OR8H1 TRIM49 SRSF1 SRXN1 ZC2HC1B ECHDC3 ACTR6 TRMT6 SKAP2 SUSD3 ITSN2 PPME1 PSEN1 EMD ZNF484 WRAP73 RNASEH2A DBN1 IFITM2 CD84 PIAS2 KRT39 DCP1B MLXIP BNIP2 ARL6IP6 ZBTB24 IRF6 KYAT3 ZNF26 MIER2 JAK3 BAX DMRTC1B NCKAP1 CIDEA HLA-DQB3 CT45A5 SPG11 CCDC71 HOXA5 GPRASP3 BLOC1S1 OR6K3 SYT16 GATD1 FAM167A ADAM8 H4C1 PCBP3 ZNF791 RRAGB

Column: pone.0138726.s006.xlsx-random_modules-rand_399
Genes (64): ASTE1 CCNO LAMA1 LTB GPS2 LPCAT2 DHRS7B ZNF770 DLGAP2 PIK3C2G MACROH2A1 MTUS2 CDC50B GLYR1 MOGAT1 C21orf58 PRR4 KLRF1 SYPL2 KRR1 COL4A4 PPIL3 LRRD1 ME2 BCAS3 PYGL ACAA1 KRTAP16-1 CDK2AP2 NALF1 EGLN2 GSTP1 CACNA2D1 SLC22A23 LRRC34 LILRA4 COP1 ARHGAP26 APRT CAVIN3 LPAR1 DEFB108B FAM168B IQCF1 TALDO1 TRIM64B MRI1 HBA1 B3GALT1 PCDHGB3 C8orf33 ARPP21 COLGALT1 SRL JUN NCDN CDC34 SLC19A2 DYNC1I1 RAB44 TMEM25 ISOC1 ST6GALNAC4 TFPT

Column: pone.0138726.s006.xlsx-random_modules-rand_400
Genes (65): RYK DPM3 ALDH1A1 C19orf47 VAV1 SDK2 KLHL21 ARMC12 OPN3 ANKRD65 ATAD3C IFNA2 HAVCR1 NOP16 KIF13B COL1A2 POLL PCDHGC4 ZSCAN22 RHEB DNAAF4 HIF3A PODNL1 LY75-CD302 LAMA2 VCX ARHGAP24 PSTPIP1 GKN2 LY6D CHD1L RPH3AL BPIFB6 ENO4 DEFB129 ATP6V1F PTDSS1 SNRPD1 SPRYD3 ZSCAN4 AQP1 DRD4 STK38L PWWP3B ODAD3 LRRC3B RARB PCK1 FMR1 C1orf105 ARPP19 VPS13D SYNGR1 TGOLN2 FRMD3 RD3L STC1 ARIH2 CRELD2 OR5M11 CBX7 C3orf18 TANK C1orf167 ARGLU1

Column: pone.0138726.s006.xlsx-random_modules-rand_401
Genes (56): ZC3H8 PTPRE STEEP1 TAF1C CCDC42 CABLES1 PRPF31 BUB3 OR4A15 RANBP17 OOEP OXR1 GAL3ST3 ING2 OR2V2 VSTM1 KLK9 TBCCD1 MYEOV GPR161 TRPS1 CUEDC2 RCCD1 NHERF1 MRM1 BLMH PPAN INCENP SPOCK3 PRG3 HLA-DPB1 KRT17 UCP1 RELL1 MAU2 WWC2 NT5C1A NCOA4 GABBR1 SIGLEC11 FMO5 BORCS6 SLX1B IGLL5 PGC PER3 OR51Q1 CEBPA ZNF132 MYH2 MS4A13 TMED9 FAM181B MAS1L PCED1B RAD54L2

Column: pone.0138726.s006.xlsx-random_modules-rand_402
Genes (65): GJA10 ADNP2 CHD9 UBL3 KRTAP13-1 ABHD8 VAMP7 ICAM5 STOML3 HDX TFB1M RDH16 RHBDF2 LY6G5B TIGD5 TMEM238 ANXA8 APOA4 PBX3 PITX1 ECI1 VWA7 MFRP RBP3 BAG6 ROS1 NSMCE1 ABI2 CHRNE CARS2 WDR5 CENPV PPT2 MRPS6 PRXL2A SPOCD1 C2 FBF1 BIRC3 MIMS1 TRIM31 SPECC1L CCIN LMBRD2 PKNOX1 KIAA0319L PRRC2A DGKI RAMP1 PDCD6 MOG FZD10 CCNB2 USP1 RNF212 MRPL21 PSMB6 PGA5 HLA-F ATP6V0C SCIMP KRR1 GNPDA1 JUP CDK3

Column: pone.0138726.s006.xlsx-random_modules-rand_403
Genes (65): STT3A HLA-DMA DYNC1I2 FAM151A HACD1 PTPRF ZBTB22 MRPL32 STAT5B HFE TRMT9B SPATA31A6 IQCC HARS2 INVS DLK1 OR56B1 MAN2C1 SCN10A ACP5 COL1A2 KLHL11 EVPLL NPVF A3GALT2 STEAP3 TUNAR MASP2 SLCO2A1 MS4A8 ASMTL BCDIN3D KIZ MRPS2 LAMB2 PLEKHG4 L3MBTL2 PSMA4 HSPA12B PPM1F CLEC12B PRH2 WRAP53 NFKBID CD300E GIMD1 ZNF552 ETDB MTMR3 NDUFAF6 BMP2 ARL6IP6 MAPK15 CDKN1C PLA2G1B ERBB3 CELF4 MYOCD ATP6V1E2 OR11H12 PIK3CB FUT4 MRTFA TCEAL2 TERF1

Column: pone.0138726.s006.xlsx-random_modules-rand_404
Genes (58): ETV3L HOXC10 NHLH1 HOMER2 METTL1 AQP11 RNF207 AGO2 ZNF491 EMILIN2 SPICE1 MORN5 NEURL1 RFTN1 MORF4L1 ZFAND2B HLX PDIA6 DNM1L SLC2A12 VPS25 LRTM2 EBF4 LRRC3B IL21R UBA52 GPR37 OR51B4 DSP OPALIN LDAF1 ZFAT TTC36 SLC16A6 CFI RASSF8 SCHIP1 MAPKAPK2 NLRP7 LILRB2 GRB14 TMPRSS3 LPCAT3 FTCD CAP2 PALM2AKAP2 CKLF RPL37 ELMO1 AMER3 DNAJB6 RUFY4 TENT2 SYNM COMMD9 HLA-DOA CENPE PFDN6

Column: pone.0138726.s006.xlsx-random_modules-rand_405
Genes (61): NEBL SSX4B HDAC5 E2F7 C1orf35 FJX1 SOX14 ARID5B SLC39A14 FKBP1A CLIP2 CDK5R2 MYL11 LILRB4 RSPO2 JMJD7-PLA2G4B KRT40 IRS1 STX8 MRPL38 RABGEF1 RHO BICRAL THTPA PIAS3 BANP TTC9B FXN RNF187 ZFHX3 RAB40B HLA-DMA SLC12A4 LIMCH1 PCNX4 PPM1L TRAPPC10 ZKSCAN8 FHL1 BCL10 GABPB2 PFDN2 ZNF677 PAXIP1 POLI KRT6B CYGB HGSNAT IER3 BMP8A PTTG1IP NME5 LYRM2 CMTM3 RAB5C NANOS2 CNMD NFS1 MRPL39 DNAAF4 GNAL

Column: pone.0138726.s006.xlsx-random_modules-rand_406
Genes (63): HTR3A BAGE4 GIPC1 CGNL1 ALOX15 COL11A2 DGKI SPMAP1 PSMB9 TBC1D3H ALDH3B2 BCAR1 DGAT2L6 SLC60A1 SIGLEC6 TONSL STIL CTNNA3 CCNL1 AADAC PKNOX1 NEK11 ACAP2 TRIT1 CEP350 DTHD1 NRTN ATXN7L3 ZFP69B ZNF26 ZSCAN9 RPF2 IL36R CCND2 GTF2H4 TRIM40 TEX55 GLOD4 TAGAP CMA1 C11orf68 PCSK5 ZNF710 LCN1 KIF5B PCGF2 CDC27 TRIM10 RAB38 MAGEA10 FHL2 LMX1B C1orf50 TM4SF18 CAPZB ISG15 SLC6A9 NOVA1 CFAP20DC BRINP2 ARL6 DHODH IWS1

Column: pone.0138726.s006.xlsx-random_modules-rand_407
Genes (64): TAGLN ATG5 ZCCHC3 CKAP2 HDAC11 LAIR1 OSER1 LEPR CPSF6 CHRNG FKBP5 KCTD15 HOXA10 KRT71 RPRD1A ANKRD26 GBX2 RING1 MAFB MC5R VASH1 CD63 GLT8D2 GOLGA6L2 ATRNL1 MAGEB5 MPDU1 DNAJC15 HDC PXT1 TRPM2 HABP4 TRMT44 ACP5 PIR GOLGA5 TNFSF13 AQP2 SLC27A6 FZD9 ARMCX1 H1-5 SDHB KLK5 NELL1 OTOR NKX2-1 NOP16 IL3 C18orf32 OTOF RHOXF1 HLA-DOA PAXIP1 ZNF518A NR6A1 AXIN1 DMAC2L WIPF3 RTL8B ZNF716 GDE1 ACTL7B WASF2

Column: pone.0138726.s006.xlsx-random_modules-rand_408
Genes (64): ZNF208 TSEN34 ECH1 FXYD6-FXYD2 DCBLD2 SYNCRIP ZNF395 LASP1 SPRR2G FAM133A SLC39A11 FGF16 TMEM223 ITGB8 SMARCD2 MARK1 B9D1 FKBP15 LRCH3 MYOG ADA2 S1PR3 TOR3A GLOD5 EIF3M FAM81A DEFB110 SPTAN1 DEFB123 MT-ATP8 HNRNPH1 H2AC8 NES PGAM5 CLDN25 VAV2 KRABD5 KRTAP7-1 H1-10 ANKRD42 PTGER2 RNF220 SNX5 ADAM9 RSU1 YEATS2 USP21 EPM2AIP1 TFPT CXorf66 CLDN4 BICDL2 SH2D3C SBSN NUTM2F FLI1 ADGRL4 FGD6 ANO3 RAET1L RPL21 TRHR PLGLB2 TAAR9

Column: pone.0138726.s006.xlsx-random_modules-rand_409
Genes (70): CDK15 TRIM69 EIF4B COL7A1 ACP2 PDZD4 FOXA2 TRARG1 NRM PSMB11 RPP21 ADO GZF1 TCF7 PPP1R11 AZGP1 PAPPA2 OC90 GABRA3 CNGA1 PHF21B OR51F2 FKBP14 CAND1 MAGIX LPCAT1 CADM1 NANOGP8 HYOU1 ADCK1 METTL15 MANEA RNF31 LMO7 DEFB107B CIPC COX6C CPB2 METTL17 SLC24A3 FAM3B IYD LGSN ZKSCAN8 DOK3 CGNL1 DUS4L UFSP1 CEP15 TNFRSF13C LENG9 KLHL38 CALML4 ULK3 ZNF184 PPM1J SNU13 SLX9 NELFB MTUS1 AGO1 PHACTR2 DPY19L4 GGCT PSMB4 COL4A4 ART4 KMT2C LY6H PDE3B

Column: pone.0138726.s006.xlsx-random_modules-rand_410
Genes (68): DIAPH1 MXD4 TP53 NAALADL1 BBX PCDHB12 RASL11A RASGRF2 URGCP PSMA4 SOX11 FAM8A1 HIPK1 DLL1 OR52B4 ANKRD18A GLRX3 PARD6A NCKAP1L RFX6 GPR157 WBP2NL EIF4B P2RX1 FOXP1 ACSL5 USP1 BCL7B OR2T8 APOBEC3B METAP2 TENM4 SPDYE3 GRB7 LGR6 RLN1 NRM PSAP LCE2C CCL15 NLRP2 HOXC4 IFT54 CWC22 TBC1D8 SKA3 YJU2 MYO19 MNDA BAIAP2 TDP2 DXO ANHX PYGL GABARAPL2 NTNG1 OR2T1 SLC6A14 SYNPR SLC35F3 PTPRO STEAP1 KLK4 CPNE9 SNRNP40 F11 GASK1A ZNF74

Column: pone.0138726.s006.xlsx-random_modules-rand_411
Genes (65): RBSN PNPT1 SKP2 PITPNM1 RHOU FAT1 BBS12 LGALS1 MS4A2 OR5A2 GTF2IRD2B CDK17 HSPA4L NXNL2 CSGALNACT2 EIF2AK3 ACTG2 C22orf23 NFAT5 PRSS1 ASPNAT ABHD16A ESF1 PNMA2 VWA7 C9orf152 TPSG1 TNS3 PNLDC1 TAAR1 PPP1R1C PLA2G6 SCAMP5 ZMYM5 RPA4 SLC25A20 CLEC4C COMMD1 CUL7 TMEM106B SNRPD2 CAB39L PTCH2 FAT4 AWAT1 TPTE2 FREM1 ATF7 MAGEC2 CACNG6 RPL12 OR5L2 SLC46A1 APAF1 PDE4DIP ZNF697 MMACHC ELF1 PIWIL4 RHOF CLCA1 LILRA4 ERVW-1 GOLT1B SF3A2

Column: pone.0138726.s006.xlsx-random_modules-rand_412
Genes (76): DNAH1 TAMM41 MED10 GALNT5 OR13A1 UTP14A S100A3 HLA-DMA ZC3H12D LCE6A OCRL ARHGAP32 LMNA C1orf226 RAB3GAP1 GAL3ST4 LST1 SF3B2 CCDC66 TCHP ZNF551 RAB12 ADISSP NUDT21 ELOB TRIOBP AKR1C8 C8orf76 C6orf47 SLC9D1 ADD3 NUTM1 NAP1L4 OSBP2 CLEC4D CCDC92 COPS9 TAS2R46 VWF CRYZL1 SYVN1 MOG COL11A2 PKNOX1 TPD52L1 CFAP300 EEF1E1 SYT15 CDK5 CS TNNT1 TERT CDS2 DDX39B LIPI ENPP6 CACNA1A RPSA2 PAXIP1 CT45A1 C11orf68 APP EPS8L1 GEMIN4 JAK1 EIF2D F2R CLEC7A SLCO2B1 MCCD1 C8orf74 CCN6 AFG3L2 PNCK YIPF6 SALL3

Column: pone.0138726.s006.xlsx-random_modules-rand_413
Genes (70): MAFK PCSK1N SYT2 RHOXF1 LCN10 OR7A10 GPATCH2L LSM2 HAP1 TXNDC2 ACOT13 DEFB136 PSMD8 GALK1 IMMP1L KRTAP4-7 IFNA1 LPCAT1 GPR108 KLF6 ARMC1 CELF1 PRR20E OR5M9 EPS8 TBC1D9 VRK2 EPB41L4A GATD1 CDY1 ULBP1 SP4 HLA-DMA TSTD3P POTEI SOHLH2 UGT2B7 CPLX1 AMY1B CRYBB1 ADSS1 TRIM26 INTS10 TLE1 FOXN1 ATOH7 KRT10 OR52E6 LRP12 GGTLC2 NEUROD1 HPRT1 NXPE2 SPMIP5 SEMA4C ARHGEF1 MTHFS TAS1R3 PNLIPRP2 WBP2 SCTR RBMS2 C4orf33 ZNF433 GNPNAT1 PCSK4 PXDNL ZNF99 KLK5 CARNMT1

Column: pone.0138726.s006.xlsx-random_modules-rand_414
Genes (67): ARK2C ZNF154 IGFBP2 ENPP1 OLFML2B MARVELD2 ZNF845 PSG1 CENPF MINDY4B RHBDF2 CAMK1D ADRA1B ZNF729 LY6D TPRX2 KDM5B SEC62 PTGER4 NFKBIE MPST VCAN SLC34A3 LAMA5 KNL1 PRAMEF15 AKR1C2 FAH DDX42 PEPD ADRB2 ERG EIF5B CARD10 GLO1 TRAF1 NIBAN1 FAM47A CCL4L1 CAVIN1 ZNF705A VILL DDN TMEM203 CCDC27 PLEKHA5 HEATR5A OR5H14 OR5W2 TPGS2 NUDT16L1 EPX RPS6KC1 TRIM6 KIAA0408 OPHN1 KPNA3 LCN15 PAG1 UNC5B LRRN3 NSUN2 PPP1R35 ZNF215 RTL10 CYSTM1 NAP1L3

Column: pone.0138726.s006.xlsx-random_modules-rand_415
Genes (63): NUDT16 PIF1 TAB2 IER5L FUT5 ARHGEF15 CNTROB HLA-DOB SLC17A8 STYK1 BMP15 KISS1 CYBB PRKAG1 H2AP POLR1H RTL8C USP8 PIK3R3 N4BP3 SMAD1 BRMS1L CCNH SMUG1 GATA2 P4HA2 ELAPOR2 CNTNAP2 COPA OR4C13 FGF1 KRTAP8-1 YPEL5 ZNF630 SLC52A3 PRR27 C9orf50 SUPT16H NPY2R ARHGAP24 SLC44A2 SLC25A35 TRIM59 MST1 UBE2V2 DMAC1 CGREF1 RARRES1 ADCYAP1R1 SMIM24 TMEM132C ENHO ZNF837 ZNF70 HELLS KRTAP12-2 GIMAP4 ITGB6 MYBPHL RARB GALNT9 EPM2AIP1 MYH14

Column: pone.0138726.s006.xlsx-random_modules-rand_416
Genes (69): TOP1MT GATM NPBWR1 RPS27L RGL2 ZFP92 MTCL1 AICDA MAPK8IP2 BMERB1 CCNT2 DEFB123 DRGX CIMAP1A GPR37 TTC29 MBOAT4 USP2 GDF9 ZNF580 NOCT CUTA SST CIROZ PCDHB12 HYAL3 SPX OR1E2 GCHFR SIRT5 SUGP2 GZMA MRPL34 UBE2V2 EPS15 FBXO8 BCDIN3D UTF1 FLG2 STAC LST1 BAG1 EFCC1 MAS1L ZP4 NADK WWC1 ABCA8 CITED1 AP2A2 SKP2 LSM2 WDR93 MPPE1 LINGO3 UPK1B DNMT3A RNF103 COL11A2 NT5DC1 MKRN1 AKR1A1 TCHP PPP1R27 NOL3 TSG101 EPS8L1 POLG2 KLF16

Column: pone.0138726.s006.xlsx-random_modules-rand_417
Genes (62): TBX1 KRTAP2-2 C6orf136 CDKN2D FAM161B XDH TEKT5 ING1 TTPA TNF HSD17B8 POLR3E TMEM215 NAT9 TXNL1 HSFX1 WDR46 BPIFA1 HLA-DOB PKD1L2 PCDH11Y ARL1 COX6C PHYKPL PRR5-ARHGAP8 OR4C15 TRIM54 COQ3 NADK GJC1 ZNF212 CTSD FKBP10 FDXACB1 H4C13 IL10RB GALM PCCB C1RL EXOSC5 FUNDC2 MINPP1 TRIM71 KRT31 BMP4 PRKCSH LILRA6 WDR97 TTC32 GPM6A DFFA THY1 VWDE PHKA1 TBATA GET3 H2AC6 PMP22 FOXM1 ZNF284 STX5 H1-3

Column: pone.0138726.s006.xlsx-random_modules-rand_418
Genes (59): SLC22A3 MMP11 MOG HMGB2 MMP13 ZSCAN29 F13A1 FASN SSX3 COLEC11 SNRPA ANKRD46 MRPL50 CHP2 RCC1 SLC30A8 UCHL5 ACER3 PRPH SNPH TKFC KRT9 RIMKLB ZBED3 DROSHA ATP8B3 FRA10AC1 RRS1 CCDC125 RAD51D NFIB DRAM1 NAGPA HSPA6 MOK KRT1 GLCE PRDM6 TMEM26 MCAT EDF1 SPAG16 GP6 FAM135A SERPINA10 OR2W1 CDRT15L2 NKIRAS2 ASH1L KIFC1 TSPAN3 AJAP1 SCYL1 PLGLB1 DCXR STON1-GTF2A1L PAQR4 CFAP276 ZC3HC1

Column: pone.0138726.s006.xlsx-random_modules-rand_419
Genes (67): MMP24 SLC13A2 FAR2 FAM32A KRTAP10-8 OSBP ARGFX TMEM31 CFB NPHP4 TMEM181 KCNQ5 MORN4 PCP4 DPP3 OR12D3 IGFL2 GIPC1 IL17RA RTL4 PEX3 SMNDC1 CLIC4 SMPDL3B CDH3 GDI2 SPRY3 TRIM40 SPEM1 LYPLA1 STXBP5L SCUBE2 KLHL13 AMN KRTAP4-12 CEP70 MRPL45 RPS6KL1 EPHX4 LPCAT4 ALX4 ATE1 PUS7 MRPS18B ROGDI MED15 TCF23 C16orf95 RBP2 DYRK4 THRA CCDC134 PLCL2 EPC1 PBDC1 CXCR2 AMTN KIR3DL2 DOCK7 PTP4A2 TPM3 PROK2 GRIN2D DLX3 STRN3 EME2 ZFP64

Column: pone.0138726.s006.xlsx-random_modules-rand_420
Genes (69): DLX6 TGIF2LX C6orf15 DYNLL1 PRR21 SLC2A8 TAMM41 OR2J1 NOP10 IL25 AK9 STK25 GAGE12E GCNT1 ZNF230 CRAT GSTO2 DGKD SKIC2 ZNF548 COMMD3 TM4SF5 TBCC DCD CLDN24 JMY OTOGL AQP9 MAP4K5 TCHH SLC25A27 DGCR2 GNPNAT1 LALBA GSTM1 KRTAP10-9 GALNT4 IQCJ-SCHIP1 HOXC9 PPRC1 CLDN2 EMC1 ALG8 KIF13A FAM90A26 MAGI2 CEP41 CNOT3 ZNF215 SMAD2 PIBF1 EGR4 TRIM10 RASSF6 MPIG6B BCL2L2 PINK1 RAET1G HBG2 WASHC3 DPP4 MAP1S TEX2 MDC1 TRIM39 GLP1R CRB1 SLF1 SHISAL2A

Column: pone.0138726.s006.xlsx-random_modules-rand_421
Genes (66): GSE1 GTF2H1 GNA14 ROPN1L PLEKHN1 USP38 TSPAN9 HOXA13 ZFPM1 PAPLN SCN9A LSM14A TRMT2B CATIP HYAL4 TLR8 SOX1 UAP1L1 CRYBB1 TAB1 TRIM22 DCAF11 NLGN4X PIGC LZTFL1 EOMES ELSPBP1 ALDOA SDHA SPHKAP DNAJB12 RIPK2 ATF7IP KCNS2 PGD FYN CTDSPL2 MAGIX FAM178B UBE2I TBC1D9B ZNF559 TRAPPC9 MRPL12 ALDH1L2 SPOCD1 ZNF580 ZBTB14 NLRP2 TUBB SLC24A4 ZMYND11 CPNE2 PPP1R13L EWSR1 TBC1D10B ANKFN1 PPFIA4 LUC7L3 LMNTD2 ZNF320 EVA1B ATP4A PURA APOL1 POU2F2

Column: pone.0138726.s006.xlsx-random_modules-rand_422
Genes (67): CCL1 DOCK3 INTS8 DDX52 CDH16 USP42 GUCY1A2 FUZ FANCC THUMPD3 IMPG2 NPFFR1 HPF1 COPS9 UGP2 RMI2 LTA4H IFT38 RPL35 DGAT2 SLC8B1 SPATA45 KHDC1L FRMPD1 REC8 NR1I3 MCUR1 DNAJC7 CTDSPL2 PABPC5 OR4A16 CDPF1 TTC6 DENND10 SFTA2 MGAT5B GSDMA RXFP4 ZNF226 SUPV3L1 NECAB1 FERD3L PRAMEF6 CXCR2 PDE7A GRINA ZFY PRAMEF2 ODAD4 CPNE7 CALY DNASE1 KANK1 ZZZ3 SLC71A2 OR2L2 MGP ST8SIA1 C6orf136 RDX CNBD1 FHIT BCAT2 SLC25A29 PRRC2A ODAD1 SCARF1

Column: pone.0138726.s006.xlsx-random_modules-rand_423
Genes (60): ZBTB6 PMM1 ABCF1 KRT14 MINDY4 FAM163A YPEL2 CCDC185 C17orf58 FGFR1 PHEX TUBGCP4 CRELD2 R3HDM4 BRD3OS SF3B5 SEMA5A SLC35G2 OR5D3 SHC3 ISCA2 TACC1 PAX7 FOXD4L6 NDUFS5 OTOL1 FGR LMNTD2 CCDC148 EHD1 TAS2R8 ASS1 UBE2L5 KRTAP5-9 RASGEF1A TMEM115 MLXIPL GNA15 TUT7 ARHGEF18 TTF1 MS4A1 SDHC NLGN4Y PSMD4 TBCK ALOX12 RHOG LRRC73 NLRP12 FCHO1 ARHGEF10 BLM PSMB9 MIEF1 ANKRD11 ZCCHC8 SLC9A5 PRPH2 DSC3

Column: pone.0138726.s006.xlsx-random_modules-rand_424
Genes (64): NFASC DVL3 EML3 SLC9A3 GDF11 TRIM39 DMRTA1 PGLYRP3 FSIP2 ACOT13 ZNF517 HLA-DRB1 NR2E1 TRMT2B INPP5B PSG1 TMEM232 PFKP PPP4R2 ZSCAN5C ZFP82 ZFP57 PEX7 HLA-DOB MXRA5 RAET1G SPMIP8 SFMBT2 SYT5 AP4E1 TXNL4B MRPL27 FAM170B LRGUK JMY CACNB2 GNB1L TASOR2 RPS27A SNORC RICTOR FICD HROB NOMO1 RLIM SLC16A12 ABO HDAC1 FKBP1B ASAP2 CCDC190 NAP1L2 RNF8 SMPDL3A FAM20C CFAP92 WFDC12 RFT1 ROM1 EMP1 NLRP4 UBN2 KIFC1 GRHL2
